Paper: PMC9162783 (part 2 of 2)
Source: Rummagene, which extracts columns of genes from supplementary tables. Genes are given as human symbols even where the study used another organism, and not in the table's order.

Column: mmc2.xlsx-6-gene
Caption: naive T (CCR7), NKT (KLRD1), pro-NKT (MK167), Th17 (CRIP2), and Treg (FOXP3) (Fig. 1B, **Table S2**)  Table S2T cell cluster identification and differentially expressed genes
Genes (126): EIF3H, ALKBH7, RPS13, TRABD2A, MAML2, NOSIP, NPM1, NELL2, RPL19, RPLP2, RCAN3, RPL22, SPINT2, RPS4X, RPL15, NACA, ARMH1, RPS27A, RPL32, RPL14, LRRN3, FHIT, C1orf162, PABPC1, RPL21, SESN3, RPS9, TXK, RPLP1, EEF1A1, LEPROTL1, RPS18, ANP32B, RPS14, RPL38, PCED1B, LTB, RACK1, RPS6, LDLRAP1, LEF1, RPL10, EIF2S3, HSPB1, NDFIP1, TMIGD2, RPL18A, RPL24, RPL30, SELL, EEF2, RPL35A, SH3YL1, FBL, TCEA3, TCF7, RPL11, RPL3, SERINC5, ACTN1, SARAF, RPS4Y1, RPS28, DGKA, BACH2, TMEM123, RPS15A, RPS3A, RPL5, TSHZ2, NUCB2, RPL7, RPL39, EIF3L, EIF3E, RPL34, RPS21, IL6ST, TPT1, ST13, RPS3, BEX3, RPL31, CAMK4, CD7, RPL10A, RPS2, EPHX2, RPLP0, RGS10, SMDT1, RPS8, RPL29, RPS5, SATB1, RPL4, FOXP1, OXNAD1, RPL8, C12orf57, CD27, RPS16, RPS20, RPL12, MAL, RPSA, PIK3IP1, RPS23, NOP53, PASK, IL6R, IMPDH2, AIF1, MYC, EEF1B2, RPL13, RSL1D1, RPL18, RPS25, ABLIM1, RPL36, RPL9, CCR7, RPS12, RPL37, PDE3B

Column: mmc2.xlsx-7-gene
Caption: naive T (CCR7), NKT (KLRD1), pro-NKT (MK167), Th17 (CRIP2), and Treg (FOXP3) (Fig. 1B, **Table S2**)  Table S2T cell cluster identification and differentially expressed genes
Genes (392): LAIR2, UCP2, PAXX, RNF167, MCTP2, FCRL6, SH2D1A, FCRL3, C12orf75, B4GALT1, ARPC5, HLA-B, RALY, HLA-DPA1, MYL12B, ARAP2, DSTN, ITGB2, ARL4C, OSTF1, GNPTAB, HLA-C, USP28, VCL, PPP1CA, IL32, CASP1, PRKCB, PTMS, ATG2A, RAP1GAP2, ARHGAP30, PLAAT4, C1orf21, JAZF1, ANXA6, CLEC2B, PPP1R18, RASSF1, LGALS1, CBLB, AGTRAP, TBCB, ATP5MC3, KLRD1, MYL6, CYRIB, HLA-DQB1, TAP1, GLIPR1, RAP1B, CALR, LAG3, BTN3A2, SUB1, LILRB1, HLA-A, PLEKHF1, SRP14, FBXW5, YWHAQ, ZFP36, CAST, ADGRE5, PRR5L, PFN1, MIEN1, MIDN, CST7, ACTB, CLIC3, WIPF1, BHLHE40, PLEK, SAMD3, RGS19, ACTN4, SASH3, HSP90AA1, MTPN, HCST, P4HB, IRF1, HLA-DQA1, BRK1, BSG, AHNAK, CD8A, ZEB2, CARD16, SLAMF7, SYTL2, MATK, BATF, PSMB9, DOK2, RAB5IF, LRRFIP1, GUK1, FGR, RASAL3, GZMM, AKNA, RGS9, CEP78, CCL5, RAC2, PSMA7, OPTN, TNFRSF1B, CHST12, ZAP70, CLIC1, MSN, GLUL, CD81, ADGRG5, SPN, TTC38, CAPZB, DNAJC1, PPP2R2B, HLA-DMA, UBC, CFLAR, RNF166, DIAPH1, TGFBR3, REL, MBP, GYG1, GZMK, PPP3CC, SH3BGRL3, ZBP1, PTPN22, LSP1, S100A10, GNAI2, SLA2, MAPRE2, ARHGDIA, STK10, NDUFB7, NDUFB10, PTGDR, PSME2, DUSP2, LPCAT1, CD74, POFUT4, GNG2, SLC75A1, SYTL3, GLTP, IQGAP2, HERPUD1, SEC61B, LCP1, CTSW, PATL2, PPP2R5C, LYST, DRAP1, JPT1, HSPA5, CD300A, ADAM8, DHRS7, IL2RB, PRELID1, CD52, EOMES, IQGAP1, UBB, DYNLL1, GZMB, ARRB2, SPON2, H3-3B, NKG7, ASCL2, S100A6, IDH2, RHOB, ACTG1, IKZF3, MT-CO1, CCDC12, ITGAM, NDUFB2, GAB3, SDF2L1, ACTR3, PXN, ZNF683, ZYX, ATP1B3, EMP3, PSMB3, ABHD17A, CCL4, ARF1, XCL2, MAP3K8, LY6E, ABI3, ARPC5L, HLA-DRB1, UBE2L6, RAB1B, VASP, HOPX, NFATC2, SH2D2A, TBC1D10C, GZMH, TIGIT, CD244, FGFBP2, BIN2, CCL4L2, TFDP2, CORO1A, SKAP1, KLRF1, CD99, AOAH, LITAF, POMP, ZBTB38, ELOB, ITGA4, CHCHD2, IFITM3, ITGB1, ADGRG1, TYROBP, RHOA, HLA-DPB1, STOM, ARHGAP10, OASL, PRKCH, CD160, IFI27L2, MT2A, REEP5, SYNE1, CYBA, GAPDH, S1PR5, HLA-DQA2, IGF2R, IL10RA, UTRN, SCP2, RAB27A, HLA-F, PSMB10, CRTAM, CD320, FERMT3, MYO1G, UBL5, RAB29, CD3G, TAPBP, IFITM2, PTP4A2, PTPRCAP, CISD3, CAP1, CD2, HLA-DRA, PPIB, DBI, GNLY, G6PD, CX3CR1, FCGR3A, SYNGR1, TSEN54, SYNE2, B2M, APOBEC3C, TMEM50A, APOBEC3G, TBX21, DIP2A, LYAR, PSMB8, ISG15, MYBL1, CFL1, ITGAL, GNG5, GSTP1, ARHGAP25, TLN1, PRF1, TMSB4X, OAZ1, BAX, PSMB6, PRSS23, RAB37, PTPN7, KLRG1, PDIA6, MT1E, APOL6, PYHIN1, SRGN, COX8A, GZMA, TTC16, EZR, MRPL10, PDIA3, GBP5, TESC, SSBP3, FLNA, DTHD1, ANXA4, FYN, TXN, CD8B, CASP4, CALM1, PYCARD, SERF2, TPST2, F2R, SEPTIN7, CD63, ANXA1, ARPC3, ARF6, RUNX3, PMAIP1, TPM4, ANXA2, ACTR2, GLIPR2, HSP90B1, CD53, SIRT2, SUN2, NHERF1, IFNG, YWHAZ, HLA-DRB5, PTPRC, YWHAB, H3-3A, MYO1F, S100A4, APMAP, ARPC2, RPS6KA1, CRIP1, CAPN2, KLRC3, PSME1, TCF25, GABARAPL1, FMNL1, TPM3, ITGB7, CTSC, ATP2B4, EFHD2, MYH9, PDLIM2, TRAPPC1, PTPN4, CDK2AP2, ANXA5, KLF6, PLAAT3, CALM2, TMEM9B, ADRB2, MACF1, ID2, CD3D, CMC1, CYTH4, MYL12A, WDR1

Column: mmc2.xlsx-8-gene
Caption: naive T (CCR7), NKT (KLRD1), pro-NKT (MK167), Th17 (CRIP2), and Treg (FOXP3) (Fig. 1B, **Table S2**)  Table S2T cell cluster identification and differentially expressed genes
Genes (961): EIF5A, H1-2, UBE2L3, RNASEH2A, KIF2C, UBL7, HTATSF1, NMI, LIG1, MRPL28, PPP1R7, AKR1B1, ABRACL, HCFC1, CTNNAL1, EZR, ATAD2, ERH, CTSC, CLIC1, CYBA, PFDN6, MRPL58, YEATS4, NDUFB6, PSMA6, SERF2, BUB3, URM1, PRELID1, PABPN1, VIM, YBX1, CANX, AURKAIP1, NICOL1, TMEM109, BAX, GGH, YWHAB, CALR, ATP5MC2, MT-CO3, MRPS7, HAUS4, CENPW, ORC6, TKT, SNX5, TUBB, CDCA7, LIME1, CKS2, RACGAP1, BUB1, NUCKS1, MRPL11, MZT2A, MAP4K1, COPS9, PGAM1, NUDCD2, ATP5F1A, CCT8, BCL2L12, HNRNPLL, BRCA2, EIF3A, MCM10, RAD23B, SGO2, BOLA3, HNRNPU, ARPC5, UBE2T, DTL, TALDO1, PSMB8, SLIRP, ADRM1, RFC5, ANAPC15, TSEN15, NCAPG2, RCC1, SAC3D1, PCLAF, SUMO1, NONO, RNPS1, NUDT1, SYNCRIP, CENPN, NCAPG, TMEM167A, TUBB4B, SNU13, H2AC12, HSPA5, UBL5, COX17, HNRNPUL1, ELOC, GUK1, FABP5, CIAO2A, CTSB, HADH, H2AZ2, HNRNPC, PAQR4, CKS1B, LSM3, ACTR3, AP2S1, ELOVL5, PDCD5, PSMB3, NHP2, HNRNPF, LRR1, NHERF1, MTCH2, SRP72, HMGN1, H3C2, CBX3, ACAT1, COTL1, IMMT, STIP1, PSMD8, THOC7, MT2A, NUCLEOLIN, RFC2, MAPRE1, SRSF2, ATP5IF1, RTN3, ILF2, H1-4, MRPS15, S100A10, SLTM, KHDRBS1, SNRNP40, PARK7, BZW2, RHOA, NAA38, PSMD4, TMSB4X, USP1, ITGB1BP1, SEC13, TPM3, CCDC124, SUB1, TXNDC17, PSMB9, CBX5, CD28, NDUFA2, BAZ1B, CYCS, TFDP1, ZYX, RAB1B, SRA1, CAPZB, GINS2, WAS, KPNA2, HINT2, ARPC1B, ACTR2, NDUFB4, MYH9, RAD21, E2F2, RAB8A, H3C3, PRDX1, CHEK1, FBXO5, PSMB2, GPI, STAT1, CAP1, HSP90B1, ANP32E, CARHSP1, PANK2, ARF1, PRDX3, S100A4, POLE3, MYL6B, XPO1, UCP2, LIMS1, CKAP5, MLEC, EIF6, SAE1, NDUFA6, THRAP3, EIF4G2, MT-CO1, IQGAP2, SRP14, RAD51, LBR, TADA3, TAF15, NAP1L4, ADSL, SUMO3, EXOSC9, FKBP3, MZT2B, RECQL, PSMB7, ADH5, SPCS2, ENSA, OXCT1, PTPN7, MCMBP, H3-3A, CPSF6, COX5A, NAP1L1, APOBEC3G, LY6E, MRPL14, PKMYT1, SRRT, LCP1, TESC, ETF1, TLN1, RTRAF, PTGES3, LRRC59, ARHGDIA, S100A6, KNL1, GNAI3, PPP1CA, NCAPH, GLRX3, ATP5PD, UQCRFS1, MRPS12, COPE, FDPS, HDGF, EIF4A3, GSDMD, BSG, LSM6, C14orf119, VPS29, SHCBP1, ATP6V0D1, TIMM17A, RAD51AP1, CCDC167, DBNL, PSMG1, MRPL17, S100A11, PSMD6, NDUFB10, VDAC3, CCT5, TBCB, ANXA5, ATP5MK, MRPS16, RFC4, TYMS, LSP1, VRK1, COX7B, DYNC2I2, ACP1, CCNF, HMGB3, OSTC, PHB2, TIMELESS, CDCA4, GSTP1, RAB27A, MCM2, CLTA, PSMD3, ILF3, PSMC4, PSMC2, RPL26L1, TXN, ACTB, SOD1, NEDD8, PSMD14, SNRPG, COX8A, PSMB1, GTSE1, ARPC2, PTBP1, TRMT112, MTHFD2, DNAJC7, CSRP1, MSH6, MRPL10, CDCA8, SRSF9, BARD1, TRAPPC1, PSMD7, TUFM, STMN1, GOT2, MRPS14, GNAI2, UQCR10, GMFG, KGD4, UHRF1, HMGB2, FANCD2, MDH2, EBNA1BP2, SUPT16H, BUD31, MYL6, RHOG, COPS3, MACROH2A1, SGO1, H4C3, KIF4A, NELFCD, PDIA6, TIMM23, H2AZ1, DNAJA1, NDUFS6, UBE2I, RAB5IF, NDUFB11, MELK, RHEB, ITGB3BP, SSNA1, PFKL, GMPS, ITGB1, MTHFD1, UBE2S, HLA-DQA1, TRAPPC2L, G3BP1, PHB1, PRKDC, DUT, XRCC6, PPP4C, CIT, TUBA1C, FDFT1, COX6C, TK1, HLA-DQB1, PHF19, TCEA1, PSMD1, H1-5, CDT1, SEC11A, PSMA7, AHSA1, POLR2G, DSTN, ATP5MJ, PLK1, SEC61B, ATP5F1D, LSM7, YWHAH, LSM2, LAGE3, SDF2L1, AIFM1, ROMO1, HSPE1, GGCT, GTF2A2, KIF14, MCM3, SRSF10, DYNLL1, ANXA2, GBP2, RALBP1, DNMT1, FEN1, SELENOH, FERMT3, RBX1, EWSR1, HNRNPA3, DIAPH3, HLA-DQA2, TROAP, ADA, TMEM160, SF3B6, ZCRB1, SMC1A, NCAPH2, MCM6, LDHA, CDC25B, UBE2N, MCM4, NCOR2, TPI1, ALDH16A1, PRPS2, SDHC, RAB11A, PAICS, MRPL22, NDUFS3, RNASEH2C, MND1, ATG3, PRPF40A, SNRPB2, UQCRH, SRSF3, CENPU, HCFC1R1, MRPL27, VBP1, AP2M1, SMC2, BAK1, PSMD2, COPB2, KPNB1, MRPL15, RBM8A, IDH2, APOBEC3C, OAZ1, PRDX2, SRI, PFN1, PSMC3, ATP5F1C, RPA3, NDUFA12, SF3B2, PPIF, SMC4, TCERG1, CCT4, ACTL6A, ATP5ME, CCNB2, EZH2, CKAP2L, NUDT21, ODC1, ADI1, MRPL23, TBCA, CENPX, IFI27L2, HNRNPA1, DCUN1D5, SHMT2, ARHGDIB, CLSPN, NUDT5, NASP, EIF2S2, HLA-DMA, SRGN, CENPH, ESCO2, HNRNPD, PGK1, SET, ARF5, MRPL57, HSP90AA1, CD74, RPL39L, TMX1, CIAO2B, TACC3, CD99, ACTN4, OSTF1, HSPD1, ATP6V0B, TOMM22, SSRP1, PSMA4, MKI67, MRPL37, HIRIP3, GET3, TIMM10, GNG2, GNAS, GNB2, SMARCB1, HSBP1, DAZAP1, TUBG1, ASF1B, MIF, HLA-DPB1, NOP10, SF3B4, PSMB4, SNRNP25, SPCS3, DNAJC15, SH2D1A, WDR76, SUCLG1, HDAC1, CDKN2A, EIF3I, MRPL51, SNX10, CSK, PWP1, BLVRA, LAMTOR5, CDK1, PSMC5, CHMP2A, NDUFC1, SSBP1, PSMA3, PA2G4, DDX39A, THOC3, SNRPB, POLD2, VDAC1, COX6B1, TPX2, CDK4, ESYT1, GPS1, SNRNP70, NDUFAF3, ATP2B1, MCM5, ELOB, TAP1, NME2, SH3BGRL3, PPP1R18, RPA2, CENPM, KIF22, UQCRC2, LSM4, DLGAP5, YWHAZ, MAZ, NDC80, ARL6IP6, AHCY, ACOT7, CDC20, LGALS1, SUMO2, ETFB, RUVBL2, TMEM258, NDUFAB1, NOP56, GHITM, ALDOA, RRM2, STOML2, REEP5, RRM1, YWHAE, SH3KBP1, MRPL16, SNRPD1, ENO1, MRPS11, HPRT1, COX16, SERBP1, MRPL41, MRPL36, CDKN3, ATP5PB, UBA2, BLOC1S1, RNF167, NUP37, SEC61G, ENY2, RANBP1, HELLS, CNN2, NUSAP1, NUTF2, LSM5, NDUFS7, MRPS34, TACC1, CORO1A, PARP1, HLA-DPA1, IFI35, DCPS, MT1E, NDUFA1, CALM1, PTMA, POP4, RAC2, CCT6A, MSH2, NCAPD3, TMEM106C, LAP3, CCNA2, RPN2, TOPBP1, GAPDH, HMGA1, PDIA4, PCNA, PPIH, CACYBP, MYL12B, PRPF19, MDH1, SHMT1, SUZ12, TUBA4A, UNG, MRPL13, PHPT1, DCTN3, DBI, SSR3, NUDC, RBM3, RBM17, TWF2, PSMB10, NDUFS8, NIBAN1, BRK1, PTTG1, MRPL52, PLGRKT, MRPL47, CAPZA1, SNRPA, RER1, NDUFB9, S1PR4, PTRHD1, CALM3, HNRNPM, TPGS2, MMADHC, NAA50, CCDC34, MTA2, SPC24, SNRPF, CKAP2, CDC123, ACTG1, SEC11C, SNRPA1, RBBP8, HMGB1, ARPC5L, CDCA7L, ZDHHC12, MT-CO2, CFL1, H2AX, UBA1, NUF2, MCUR1, TUBA1B, SRP9, RBBP7, ATP5F1B, SASH3, BANF1, MYO1G, COX6A1, RNASEH2B, NABP2, PPP1CC, MAGOH, MPC2, CCDC28B, POP7, SLC25A11, H1-3, MPDU1, GTF3C6, MRPL18, UBE2C, SDHB, EMP3, KIFC1, GUSB, PUF60, RPS27L, IFT25, DNAJC9, DCTPP1, IMPDH2, HLA-DRB5, CMC2, RPA1, OAS1, MAD2L1, ANAPC11, LAMTOR2, PMVK, LMNB1, NDUFB7, TMBIM6, YWHAQ, TMSB10, GALM, TPR, NDUFB3, AURKB, MCM7, PSMD11, PDIA3, DNAJC8, MRPL54, PSMB6, EIF4H, BRCA1, MEA1, HMMR, BZW1, HMGN2, CALM2, VPS25, MSN, COMMD4, ANP32A, TXNL4A, PCBP1, IFI16, PSMG2, COX5B, POLR3K, CHCHD2, FANCI, SKA2, RBBP4, RBM42, KIF23, ATAD5, PSMA5, FAM111B, ATP5F1E, CYC1, PCMT1, MT-ND6, CENPK, IFI27L1, GMNN, ACYP1, FIBP, NDUFB2, H2AC16, CKLF, CDCA2, LRRFIP1, C1QBP, PSME2, TOP2A, AP1S1, CDK2AP2, ANXA6, CCNB1, OGDH, SIT1, DHFR, ATOX1, CDCA5, UFD1, UBE2A, TIMM8B, U2AF2, ANLN, GNG5, ITM2A, PPM1G, SLC25A3, BIRC5, TRIP13, SNRPC, OTUB1, ATP5PF, HLA-DRB1, HLA-DRA, NRM, DPP3, PFDN4, KIF20B, RAD51C, POLD3, ARPC3, MRPS18C, TOMM5, CISD2, MIS18BP1, JPT1, PYCARD, FKBP1A, ATP5MF, CHAF1A, POLR2E, ZWINT, WDR1, NDUFB1, ETFA, FLNA, UBE2L6, CCT2, SMC3, XRCC5, SNRPE, C21orf58, DTYMK, HNRNPR, HSPA4, CENPE, NPDC1, CXCR3, GLIPR2, MYBL2, CCT7, SFPQ, HNRNPK, ISG15, GZMA, CDC45, OLA1, DEK, CHCHD1, ACAT2, HSPA8, HAUS1, CHMP4B, GBP1, GBP5, KIF11, TPM4, PPA1, DPM2, SLC1A5, SIVA1, EID1, DCXR, LMAN2, ATP5MC3, FAM111A, ATP5MG, SMS, UQCRQ, SEM1, CYB5B, UBE2V2, TIGIT, MZT1, COX7A2, C12orf75, HNRNPAB, TMPO, RUVBL1, NSD2, CDC6, DHRS4L2, VMA21, ASPM, UQCC2, TPRKB, KIF15, P4HB, PFDN2, GDI2, HSD17B10, POMP, HAT1, ANP32B, RAN, TCF19, PIH1D1, DHX15, CEP55, CCT3, PPIA, SPC25, LYPLA1, POLR2L, IL2RG, RPN1, ATP1B3, TCP1, RALY, COXFA4, DECR1, PKM, SLBP, MRPS23, ILK, IL32, UQCRC1, PSMD13, GSTO1, MAD2L2, TAGLN2, PSME1, NCAPD2, SPN, H2AJ, SLC25A5, FH, PRR11, HNRNPA2B1, PPIB, PIN1, CENPF

Column: mmc2.xlsx-9-gene
Caption: naive T (CCR7), NKT (KLRD1), pro-NKT (MK167), Th17 (CRIP2), and Treg (FOXP3) (Fig. 1B, **Table S2**)  Table S2T cell cluster identification and differentially expressed genes
Genes (58): LDHA, CMTM6, PI16, FOS, CRIP2, ICAM2, CISH, TOB1, MAL, PTGER2, FXYD7, ITGB1, AQP3, TIMP1, CTSA, CAPG, ALOX5AP, CD40LG, AHNAK, S100A10, PLP2, PBXIP1, TNFRSF4, USP10, VIM, GLIPR1, CD82, FXYD5, S100A6, PDE4D, GSTK1, LGALS1, TXN, LMNA, CTSH, LGALS3, ADAM19, S100A4, ANXA1, TNFAIP3, CCR6, RPLP0, ANXA2, NEFL, ARHGAP15, TTC39C, KDSR, TAGLN2, TRADD, ERN1, GATA3, CYB561, BIRC3, S100A11, SEC61B, TNFRSF18, IL7R, LTB

Column: mmc2.xlsx-10-gene
Caption: naive T (CCR7), NKT (KLRD1), pro-NKT (MK167), Th17 (CRIP2), and Treg (FOXP3) (Fig. 1B, **Table S2**)  Table S2T cell cluster identification and differentially expressed genes
Genes (228): SH3BGRL3, TTN, PPP4C, NCOR2, USP15, YWHAB, BATF, CNN2, PMAIP1, NPDC1, CD27, IL32, BIRC3, GLRX, SAT1, RGS1, ISG20, CD2, PPP1R18, S1PR4, CXCR3, RTKN2, JPT1, H3-3A, DNPH1, TYMP, TENT5C, HLA-DQB1, OGDH, ZYX, CLDND1, DUSP4, ZC2HC1A, MYO1G, MYH9, HLA-DPA1, CD5, STAT1, CDCA7, TMSB10, ATP5MF, CD47, FAS, TOX, PRDX1, LSP1, GPX1, TNFRSF18, SIT1, TRAPPC1, FOXP3, CD52, CLIC1, RBX1, FHIP2A, TNFRSF4, TNFRSF1B, NCF4, TIGIT, CORO1A, RILPL2, S100A10, LTB, HLA-DRA, RAC2, OAZ1, ACTG1, ITM2A, ALDOA, SIRPG, VIM, SAMHD1, GAPDH, CMTM7, CAPZB, EVL, ANXA2, MYL6, PBXIP1, AHNAK, ITGB7, CD82, ARPC1B, TLE5, CTSB, HLA-DRB1, PHTF2, UBE2L6, LMNA, PFKL, EMP3, GATA3, PARP1, SPOCK2, ANXA5, SPTAN1, STING1, OCIAD2, ATP2B1, CD74, GMFG, HSPA8, LIMD2, TNFSF10, TBC1D4, IL6R, WDR1, SUSD3, GSTK1, PI16, IL2RA, ACTN4, CRIP2, TTC39C, SHMT2, PKM, AQP3, CALM3, MVP, ARHGDIB, CCR4, SKAP1, MAF, RPS27L, PSMB8, CARD16, LIMS1, GALM, PPP1CC, MX1, HACD1, LGALS1, DYNLL1, HMGB2, PELI1, S100A11, OPTN, JUNB, CD28, TAGLN2, F5, PSMB9, LIME1, PPP1CA, ISG15, SMCHD1, ALOX5AP, IL10RA, RCSD1, CORO1B, HLA-DPB1, TXN, NOP10, STAM, ARPC3, SUMO2, TNIP1, EIF3A, NIBAN1, EPSTI1, TPM4, FANK1, GBP2, LCK, GBP1, FCMR, HLA-DRB5, COTL1, UBC, DOK2, TAP1, ATP5F1C, TMSB4X, PSMB3, CD4, SUB1, PFN1, DYNLRB1, ACTB, CCDC167, NABP1, LY6E, CSK, ATP5F1B, FKBP1A, HPGD, R3HDM4, FTH1, SYNGR2, MT2A, TPR, RNF214, NICOL1, HNRNPLL, GBP5, LGALS3, BBLN, HAPLN3, HLA-A, PAG1, CTLA4, TRIB2, IKZF2, EZR, SELPLG, CDC25B, PPM1G, ELOVL5, RNASET2, CTSA, RHOG, CCM2, SMC4, ACP5, TSPO, ITGB1, EID1, GTF3C6, ARID5B, COX5A, SELL, SLFN5, ANXA11, LDHA, S100A4, UCP2, HCLS1, SYNE2
